Paper: PMC6347838
Source: Rummagene, which extracts columns of genes from supplementary tables. Genes are given as human symbols even where the study used another organism, and not in the table's order.

Column: 13046_2019_1042_MOESM3_ESM.xls-The_mutual_genes-Gene
Caption: subjected to ChIP assays with two antibodies, Myc-tag and PRDM16, for analysis (Additional file **3**)  Table S1. ChIP data. (XLS 2153 kb)
Genes (158): PSMB3, GUCA1A, TOX4, RPS6KB1, FDPS, GSTA4, NECAP1, HMBOX1, SP1, EVC, WNK1, KCNN4, TBC1D2, ZNF391, AMN, FOXS1, MXRA8, SYT1, H4C15, DCTN4, TBC1D10B, ZNF431, HSPA1L, WBP11, COX6A1, BANP, VAMP1, KIAA1586, ABCB7, AGFG1, CIMAP1D, PEX2, TTC9C, MDH1, TBPL1, ZFP36, WDCP, AKAP1, RSRC1, ATP6V1D, SLC39A9, MUC4, CFAP418, SLC35B4, SLC39A1, RANBP10, SNX16, HIVEP1, SCAF11, RAB27B, OS9, ZNF165, UBR7, FAM111B, RTN4, PXMP4, ACTN2, PRKCG, PERP, SLURP1, WBP1, ZNF257, GON7, PWWP2A, PNISR, ZNF18, EXTL2, CNPY3, PINX1, THAP2, ANG, PPM1B, RASA1, ATP6V1G2, ZNF566, TNFSF9, HSD17B10, LRFN3, PKIB, EBI3, NXPH4, ARID3C, C2orf42, RBM42, BCL3, TGFB3, GAPDH, RBL1, H4C14, ZNF675, HMGN4, PAXBP1, TTC21B, PDE4A, RGL2, ZFYVE1, ALG10B, TBCC, RIMS2, ERRFI1, GOLGB1, COL6A1, TARS1, ZNF358, AP5M1, MTCL3, TRPM4, TMEM65, MICOS13, METAP1, ZNF100, PCED1A, CLTA, TYRO3, KANSL1, IFNAR1, CCAR2, ANKRD34A, IFNL1, RAB5B, AGPAT1, ISY1-RAB43, CYP4F2, RBM8A, PTDSS2, ZNF681, ZNF568, SPAG9, KLHL15, TTYH1, MSANTD4, CERS4, KIF2C, ACOT8, PTMS, UFSP1, SHC2, MMP16, EXPH5, ARRB2, MTHFD1L, TLR6, C1QTNF6, SPAG7, AMIGO2, ZNF695, TAF13, LAMTOR4, HAUS3, SPI1, OCA2, H2AC17, ZNF284, TMEM167A, NECTIN2, KRIT1, APBA3, TEAD2

Column: 13046_2019_1042_MOESM3_ESM.xls-PRDM16_group_peak_anno-Gene
Caption: subjected to ChIP assays with two antibodies, Myc-tag and PRDM16, for analysis (Additional file **3**)  Table S1. ChIP data. (XLS 2153 kb)
Genes (1102): KIR2DS4, BAIAP2L2, SLC44A3, TRPM2, NR4A2, METAP1, FOXJ2, EVC2, PPP2R3B, DUSP10, TMPRSS7, CSMD1, DCTN4, FZD10, KCNH8, KLHL15, MOK, IYD, PFDN4, NUDT7, CMBL, CSMD3, C19orf81, ETS1, FOXK1, OS9, COL5A1, DAB2IP, LRFN3, UQCRFS1, H2BC12, MKLN1, MUC19, BPIFB1, ANO2, LOC100996701, KCNIP1, DOK5, FNDC1, RASGEF1C, CCNQ, ZNF195, KANSL1, FLG, PTPRN2, POFUT3, H2AC17, PTPRS, LMO3, ZNF18, IMPG1, BTN3A2, ZNF672, CACNA2D1, ENC1, LRPAP1, MYH4, SOX5, ATP6V1G2, STX8, FCGBP, FBXL13, AIPL1, SDS, OR1E1, LHX5, OTOS, HTRA3, DAW1, PLXNA4, FBRSL1, NKAIN2, ZFPM2, GSDMC, XRCC2, SLC22A3, KCNH2, PJA2, ZFYVE28, TP53TG3, OXR1, PMEPA1, TBX18, ANKRD1, SPOCD1, TSPYL2, CACNA1I, NWD1, COL12A1, SYP, VCX, DNMT3B, HFM1, GAPDH, GPHN, FGF21, DOCK1, FAM20C, CSF2RA, SPRY3, FLT4, CLTA, PITPNC1, GCGR, STING1, ODAD1, ING1, ARHGAP40, CDH4, C6orf118, SLC6A19, HHIPL1, MAP3K4, KALRN, NTSR1, ATP4A, P2RX4, SIRT5, TGFA, AGBL3, CYP4F11, PRKAG2, TP53TG3D, CRIM1, SHC2, ZNF92, SP1, MIPOL1, DDX10, ITPRID2, ATXN7L3B, TNPO3, ADGRL4, ACTN2, LECT2, DHRSX, LAMA2, SLC26A7, INPP5D, RC3H1, SHANK1, MICALL2, TBC1D2, BOD1L2, MYH11, C10orf71, CDK8, AP5M1, PINX1, CDKAL1, PTGR3, TFAP2C, KLHL26, PGPEP1, FASLG, GOLGA8G, CACNG1, PTGS1, TCF3, NBPF15, DMRTA2, TEAD2, VASP, ASS1, PACRG, SFMBT2, SNX16, INSYN2B, ASAP1, CD300LB, CNPY3, WDR25, KLC1, FAM184B, GPM6A, INTS4, PCYT1A, TP73, ITFG2, ZNF536, BCL2, FILIP1, SHF, TBX5, PDE9A, PIEZO2, FRG1, SLC5A8, CCN6, ZNRF4, RERG, ZNF100, EIF3E, IFITM10, PPP1R11, RNFT2, UTRN, KLK7, KLHDC7A, MGAT5, LY6H, VAV1, MADCAM1, ATP6V1H, DCDC2C, BCLAF1, ZNF618, SPIDR, ARID2, MDH1, ESRRB, NLGN4X, FLRT1, PPP1R15A, TRARG1, PRDM16, CHD5, MLPH, MYT1L, VRK1, ALDH1B1, GNB4, TRIM29, FDPS, IL3RA, KIZ, NRM, DPYSL2, VIPR2, TCL1A, GCNA, H2AC6, ZNF557, RGL2, GBA3, ANK1, SHOX, ADCY8, TNNI2, TRABD2B, PARVG, MUC4, KRIT1, ARL13B, ARSD, PTDSS2, ATG4B, ERG, GAD1, RAB5B, LRRN2, HAO2, RBM42, HOMER3, STAB2, TMEM18, TNFSF13B, ZDHHC11, TYK2, VIM, LMF1, MCF2L, MCM5, CFAP77, GGTLC2, TTC21B, HSPBP1, TP53TG3C, PBX3, KCNH1, HEXIM1, ZNF264, TRPV4, MYEOV, MICOS13, PDE6A, MED30, C3orf22, AACS, KIR2DL1, SNX13, ISY1-RAB43, PCED1A, WASHC3, MEF2A, SPMIP3, ZFYVE1, ASMTL, TEX29, CD44, SUSD4, PRKCG, STS, PERP, HS3ST2, TMEM121, LEP, MC3R, NLRP6, EDN3, CTIF, SCML1, SORBS2, TCF25, PSMC6, ACSF3, E2F5, RERE, TSGA10, EIPR1, IGLL1, SMIM20, H2BC11, DDX18, ZMAT4, HPCAL1, NEDD9, PPP4R2, FOXL1, FBLN2, WDCP, KLHL38, ZNF681, ZNF516, HS3ST4, CYP4F12, TMEM200A, SCAF11, MYBPC3, OBSCN, ARHGAP45, TMEM243, WFIKKN2, FBXL7, CCDC42, CLIP1, ADCY2, THAP2, DOK6, LIAT1, FOXP2, OSTM1, RPS6KB1, TTYH1, LRRC2, CELF4, UCN2, NAA11, CMKLR1, STARD13, GALNT17, ZNF165, EEA1, ATP6V1D, SLC6A3, GYG2, MXRA5, MXRA8, PTPN1, ZFP42, KIAA1586, MAML2, TMEM191B, TNC, STAM, VRK2, WSCD2, FUT9, SNTG2, NUP35, RASD2, OOSP2, CBLN1, VCX3A, VPS35L, RNLS, GALNT2, TMEM130, IL1R2, RIC8B, MMP16, TBC1D1, GNG8, KIF26A, NXPH2, ABCB7, COIL, C4BPB, HLA-G, IQSEC3, DTWD1, IRF2, PRKX, UTS2R, TGFB3, HS6ST1, SORCS2, SYT1, UNC93A, SEC14L2, FRAS1, RASGRF1, ADGRD1, NFIX, SGCZ, RIOK2, ELSPBP1, RPS21, GALR1, TUBGCP2, VCX3B, GSG1, CYP4F8, KCNA2, NFATC2, TBXAS1, OPCML, ESCO1, AHRR, CAV1, SLC17A7, RAB37, SPINT4, CALML5, PREX2, LSM14B, PIGG, FLT3LG, MTHFD1L, CNDP1, PTGER1, ZNF391, BDH1, IFNAR1, RARB, R3HDM1, IL12RB1, KCNG2, KNL1, RAB3C, SLURP1, SERPINB2, BBC3, NADSYN1, NTNG2, IGFBP3, B3GALT5, SMOC2, KMT5B, SPAG7, ADARB1, ADAM12, RSRP1, CRMP1, KCNE1, AJAP1, NELFB, PKIB, MYCN, ITGB3BP, TEFM, CTDP1, UBR3, APBA2, AMN, MUC16, KCNU1, ARHGEF18, CSF3R, WDR7, SPRED2, TMEM114, ARHGAP29, WBP11, SIRPA, TBC1D10B, NSF, UBR7, OCA2, THSD4, ANO1, HMGN4, ZNF695, COXFA4, ARHGAP12, CYP11B2, IFT140, SEMA6A, NFATC1, PLG, GYPC, HAAO, FIBCD1, CASP14, SDSL, SH2D4B, LMLN, RBFOX3, TRIM11, AMIGO2, ZNF773, PNISR, AGGF1, NLRP1, ZFPM1, C14orf132, GALNT18, SLC6A11, MPV17, ABCA13, CADM4, DYSF, HAUS3, PXMP4, SESTD1, SV2B, PLD5, NRXN3, OR10G3, CFAP65, LYPD5, PAX2, RASA3, SMARCA2, HHAT, ABLIM2, H4C14, H2BC5, LRRC74A, DPH7, USB1, RRAGC, SEPTIN9, PXDN, WNT3A, TLE1, PRKCZ, IRX1, GPC1, CYP2F1, RAB31, LHFPL6, SLC39A1, NCOR2, GAPT, GON7, PAXBP1, MRFAP1L1, ERRFI1, ARSF, GOLGB1, PSMD14, ART1, ZNF358, CRPPA, CNOT10, BIRC3, OCM2, EXPH5, OR2V1, RUBCN, C4orf50, WNK1, GPAT2, VPS50, GALNT8, APOB, ACAP2, DISP3, KLHL14, C1QTNF6, ISL1, TCF7L2, PDE4A, RSRC1, SCUBE1, VSTM1, TEX44, PIWIL1, SLC9A3, DBR1, MTBP, MTPN, UNC13A, ATP1A3, BMERB1, C17orf67, PEX2, C10orf90, CAMTA1, P2RY8, DLGAP2, JPH3, ERC1, BSND, GRIN2A, SPAG9, PYDC2, NR3C1, NFIC, ITGA1, SPI1, RAPGEF2, PROS1, SLC33A1, ZNF185, CPE, EPM2A, IGSF9B, PEX5, ASMT, TRPM4, AXL, BCL3, GPD1L, MEIS3, PPDPFL, TFAP2D, DNAH9, KIR2DL4, H4C12, SLC20A2, CLCN5, NECAP1, BIRC6, SPARC, BCAS3, TLE3, INHBB, PTPN11, MAN2A1, PWWP2A, COL6A1, FOXD1, ATP10A, EGLN2, CAMK1D, HPF1, PAH, SMYD3, CFAP418, TP53TG3B, SPECC1, PLEK, KCNT1, PLAT, DNAH10, VAMP1, ALOX15B, TMEM132C, MMD2, COL27A1, SELENOW, MAP2, RNF213, ARHGAP5, DPP6, TCF7, ITGAM, NKAIN4, ZNF675, CARD11, PAPPA2, PSD3, GLT6D1, ACE, ANKRD60, STOX2, HCN4, POM121L2, RAP1B, CYP4F3, C2orf42, NXPE2, ADGRE3, KLHL3, ANKRD34A, RAB27B, SHISAL1, THEMIS, TGM7, CHRAC1, MMP17, AGFG1, GLYAT, TRPS1, SYNJ1, PDE1C, GSG1L, KCNN4, FOXD4L5, HINFP, PHACTR1, XKR6, RPH3AL, NTF3, TNFSF9, NPY1R, HIVEP1, LAMTOR4, PDGFB, STAG1, CPO, SDK1, EEF1A2, ULBP3, LYPD6B, ARHGEF10, ARRB2, LZTR1, USF2, TPST1, FIGNL2, HMGB3, GOLGA8F, FNDC10, SYNJ2, SGIP1, HDDC2, CEP170B, BANP, VWF, OTOG, LHPP, SPTBN1, ZNF506, FGF3, GTF2H5, ACOT8, SLC25A3, MASP2, IRX2, CYP4F2, FRMD1, OR2G2, TARS1, HS3ST5, CCNY, RUFY4, PRTN3, FAM111B, MAP1B, AKAP1, PCDH9, COG2, RPTN, OLFML2B, MN1, EVC, MATN1, COX6A1, CLDN11, GPR148, LMNB2, LRRK1, NOTCH1, OPRL1, RGS12, SH3BGR, SLC39A9, TYRO3, ZNF284, UTS2, LRP11, FIRRM, RBMY1F, RBM8A, LOC101929614, PEPD, KIF21B, CCAR2, SH3PXD2B, COLEC11, PSMB3, SHANK2, MFHAS1, IL23R, ATXN7L1, ZKSCAN2, CYB5A, SLC1A3, DGKB, ALG10B, ANKRD30BL, LRCOL1, PDE10A, HSD17B10, IL1RAP, ADGRE1, RTN4, ICE1, GRIK2, ABTB3, FAM133B, RANBP10, GPATCH1, LAMA5, RGMB, KIR3DL2, DSPP, C2CD4C, MAGI1, CPNE7, PRKCQ, KIFAP3, COX4I1, B4GALNT3, TNKS, NTN1, ERF, H2AC13, PRKCB, DOCK10, TSNARE1, PPM1B, FMN2, POTEG, PRR20E, ATP9B, SPRING1, CDK15, MTCL3, TLR6, FAM171A1, HHLA1, LFNG, CPT1C, SPOCK1, LRMDA, COXFA4L2, TMEM132B, TMEM132D, GABRB3, CDK5RAP2, PHF2, RPTOR, NCOA3, FAT1, ZNF582, EBF3, ZNF248, GALNT9, ITGB5, CLEC19A, KIF26B, ZNF566, EXTL2, MYL10, ATP5MG, MLXIPL, TYW1, SBNO2, ATP2A3, ENOX2, SLC35F3, ARL4C, MSANTD4, GRM8, QKI, ARID3C, UBE2QL1, ADGRA1, GSTA4, CPSF6, CACNA1B, SNRNP40, KCNB1, CPLX1, ACTR3B, TIPE1, ANG, PPP1R2, ZNF607, NBPF14, ZNF431, ZNF469, BNIP3L, ZNF713, C1orf159, FFAR2, PITRM1, NXPH4, PTPRD, ST6GALNAC5, ANO9, SIPA1L3, POTEH, ADRB1, RHOJ, PLBD2, DBF4B, TRPM1, IRF4, FSCN2, PPARGC1B, TXNRD1, TBCC, CRAMP1, C16orf82, TSHZ2, ACTL7B, KPNA7, RASGEF1A, BPIFB4, HSPA1L, CCL17, NEU4, ZFP36, NPTX2, CD4, DEGS2, RGS7, SKI, PSKH2, MYO1D, DERA, GATA3, PTMS, AGPAT1, RBFOX1, SHH, TRPV3, KIF2C, UNCX, PIK3R5, TTC9C, DYNLL2, HMBOX1, ASAP2, TMEM167A, TARP, CRLF2, CHRNA4, IGLON5, SLC22A13, GANC, DYNC2I1, CPAMD8, FOXS1, SVOPL, FOXD4L4, TP53RK, VCPIP1, TRAPPC9, DCLK3, ADAM19, SRC, MPPED1, KCNJ12, SP3, RIMS2, CBLN4, GPR88, TNFRSF8, UFSP1, ZNF568, SMIM23, TULP4, APBA3, NAP1L5, GPR84, RASA1, CNTFR, ADORA2B, RALGDS, PHACTR3, H4C15, SFTPB, IFNL1, EFR3A, PDGFA, SRBD1, DIPK2A, ZFR2, DOCK6, MYH14, RPS6KA2, FGF18, COL6A2, C19orf12, ZPLD1, EBI3, COL14A1, SYN3, TAF9B, COL16A1, ATP8A2, THAP4, ANKS1B, SMG6, CEP162, ALG10, UCHL3, MROH5, MCF2L2, BHLHE41, CALML3, ADGRL2, PDE4D, GSE1, ASB2, SHISA7, ZNF257, ADGRG1, MYOM2, GNA12, ZNF519, ABCG8, CCDC63, WNT5B, PDGFRB, HYDIN, GRHL2, ST18, KIR3DL1, YJEFN3, FRMD4A, RBL1, CIMAP1D, ITGAD, MGMT, GRB10, KCNQ1, DYM, TUSC1, TMEM65, GBX2, FBXL2, BRSK2, MGAM, INSIG1, TAF13, TFDP1, UROC1, TOX4, PACS2, CPNE8, BTRC, DRC7, VCF1, STK35, RNF222, SLC22A11, XYLT1, SCRN1, NOC4L, SLC25A13, KIRREL3, LOC100996401, WBP1, NECTIN2, KIR3DL3, URI1, EYA4, GOLIM4, SLC35B4, TYW1B, LRCH4, TH, ZBTB7C, NEK6, NFIL3, TBPL1, KLK4, PKN1, NSD1, SARS2, NPEPPS, DDR1, ZSWIM4, RAB4A, IQSEC1, GUCA1A, GRIN2D, PRDX3, PGBD5, MRPL48, MLC1, DNAJC6, PRKAR1B, XKR7, CABP1, CERS4, FRG2B, EGR3, SLCO5A1, PPP2R5E, ETFBKMT, ELAPOR2, B4GALNT4, TMEM255B, PLEKHG7, OR1I1, ADARB2, DENND5B, SLC45A1, HIVEP3, FOXF2, TINCR, CLK4, RUVBL1, ZNF184
